Paper: PMC8733947
Gene lists read by software from the paper's tables and supplementary files (Rummagene). Names were converted to human gene symbols, whatever the organism studied; row order is not kept.

Column: Table_2.xlsx-Sheet1-Table_S2_Gene_sets_for_stemness_score_mesenchymal-EMT_score_tumorigenic_cytokines_score_and_angiogenic_activity_score
Caption: (EMT) score, tumourigenic cytokines score and stemness score. Relevant marker genes were listed in **Table S2**  Click here for additional data file
Genes (9): SOX9 NES DLL3 NANOG SOX2 OLIG2 CD44 PROM1 NOTCH1

Column: Table_2.xlsx-Sheet1-Unnamed_1
Caption: (EMT) score, tumourigenic cytokines score and stemness score. Relevant marker genes were listed in **Table S2**  Click here for additional data file
Genes (10): NCOR1 ZEB2 CDH2 VIM ZEB1 SNAI1 SNAI2 MMP2 CDH1 PTN

Column: Table_2.xlsx-Sheet1-Unnamed_2
Caption: (EMT) score, tumourigenic cytokines score and stemness score. Relevant marker genes were listed in **Table S2**  Click here for additional data file
Genes (9): IL10 CLEC11A TNF IFNG IL1RN CXCL8 CCL3 CSF2 FGF2

Column: Table_2.xlsx-Sheet1-Unnamed_3
Caption: (EMT) score, tumourigenic cytokines score and stemness score. Relevant marker genes were listed in **Table S2**  Click here for additional data file
Genes (151): GATM NUP107 LMNB2 EIF2AK1 HNRNPA2B1 RPLP2 NUTF2 NYNRIN SLC25A5 LSM3 NME1 POR RNASE4 BLTP1 PSMD12 TNFRSF12A PAICS IL1R1 FYCO1 EMC1 RFC3 GGH MRPL12 HAS2 CLCN6 FDPS MFGE8 TUBG1 MVD PFN1 MAPRE1 ELOC MYL6 SRSF2 CHEK1 MNAT1 FADS2 MSN H2AZ1 PLAUR FARSB SLPI MRPS28 SLC40A1 SNRPC MCM7 CKLF AIMP2 SNRPE ZKSCAN1 DPP7 UAP1 PLOD2 FCGRT LDB1 CFB SCD IFITM1 DCK NPTN TIMP2 IGBP1 SSR3 VASH1 CCT8 SELENBP1 RANBP1 MAN1A1 SNRPA1 PSMD2 PITPNC1 PKIG SQLE FLNC PLAAT4 CBX1 TFPI2 CORO1C DYNLT1 MCTS1 TRA2B SNRPA ZNF106 PURB SNRPB CTSF PSMB7 PNN ACTL6A ITGA6 HMGCS1 MRPL37 ZNF219 HNRNPAB SLC16A1 ARHGEF3 LUM MAPK8IP2 RNASEH2A EIF4EBP1 CENPN ENO1 MXI1 SRM PFKP EXOSC8 RHOC EIF4G1 ISCU RBM14 F10 RNF138 MYBL1 MYBL2 CST3 NOP16 PDIA4 SESN1 SDC1 PTS BHLHE40 PLK4 RPP40 CLC PSMA7 POLE2 EMP2 F3 STK17A NUP58 FABP5 LPIN1 NUDT1 GNG11 BBC3 ERRFI1 MCM3 AXIN2 CPAP PSMC3 CMC2 FADS1 VTA1 INSIG1 WDHD1 SMS PTMA IDI1 CCT5 IL6ST VDAC1

Column: Table_1.xlsx-Sheet1-Unnamed_1
Caption: genes of different immune cells were obtained from previous studies (8) and listed in **Table S1**  Click here for additional data file
Genes (5): CD274 VSIR LGALS9 PDCD1LG2 NECTIN3

Column: Table_1.xlsx-Sheet1-Unnamed_2
Caption: genes of different immune cells were obtained from previous studies (8) and listed in **Table S1**  Click here for additional data file
Genes (11): CD58 TNFSF4 TNFSF9 ICOSLG TNFSF15 CD40 TNFSF14 TNFSF18 SLAMF1 CD70 TNFSF8

Column: Table_1.xlsx-Sheet1-Unnamed_3
Caption: genes of different immune cells were obtained from previous studies (8) and listed in **Table S1**  Click here for additional data file
Genes (10): BACH2 HVCN1 CD79B BTLA BLK FCRL1 BANK1 CD79A RALGPS2 FCRL3

Column: Table_1.xlsx-Sheet1-Unnamed_4
Caption: genes of different immune cells were obtained from previous studies (8) and listed in **Table S1**  Click here for additional data file
Genes (259): CCL25 TNFSF18 IL17C TNFSF8 BMP1 TNFSF15 IL17RE IL27RA IFNA13 IL31 TNFRSF12A CCL23 IFNA2 IL19 TNFSF13B CCL11 HACL2 TNFRSF1B IL22RA1 TNFRSF18 IL17D IFNL3 IL18 IL23R TNFRSF11A TNFAIP1 CSF2RA ILF2 CXCL16 IL38 TNFRSF1A IL27 TGFA BMPR1A CCL26 IL33R IL17REL IL17RA IL2RG IL9R BMPR1B TGFBR2 CSF3R IL7 TNFRSF13B TNFAIP2 CCL21 CXCL14 CX3CR1 CXCR1 TNFRSF14 CXCR2 CCR5 TNFRSF4 CXCR5 IL18BP EPOR TGFBR1 CCL4 BMP6 IFNG IL6R IL20RB IL37 CCL20 IL36RN CXCL11 IL20 CXCL5 CCR2 IL1RAP IL6ST BMP4 IFNA4 TNFRSF11B TNFRSF19 IL22 IFNA14 CXCL10 BMP3 CSF2RB ILDR2 CSF2 TIPE2 CCR1 IFNW1 IL34 IL9 CCL24 TNFRSF10D CCL22 CCR3 TNF CXCL8 IL25 IL32 IL21R IL4 IL2 IL10RA IL2RB TNFRSF17 TGFB1 IL1R1 CXCR4 IL36G CCL16 ILF3 IL2RA CCR8 TGFBR3 IFNL2 IL23A IL13RA1 TNFAIP6 IL33 CXCL9 CCL18 CCR10 IL36B CCL14 IFNAR1 TGFB2 CCL7 TNFSF11 IL11RA IFNAR2 IFNA5 CSF3 TNFAIP3 IFNA8 IFNA16 TNFRSF6B CCR7 TIPE1 CCL1 TNFRSF10A CCR6 XCL2 IL12B CCL5 IL20RA CCL3 TNFRSF13C TNFSF12-TNFSF13 CSF1R IFNA7 IL36A CXCR3 CCL28 TNFRSF9 CXCL1 TGFBI CCL3L1 CXCL12 BMP5 CCL4L1 CCL13 IL16 IFNA21 BMP2K CXCL2 IL17A NOCT IL1RAPL1 IL1RN CSF1 CCL8 TNFSF4 BMP8B IL18RAP TNFAIP8 CCL2 ILKAP CXCR6 TNFSF9 XCL1 CCL27 ILK TNFSF13 TGFB1I1 TNFSF10 IL21 TNFRSF21 IL13RA2 IL6 IL12RB2 IFNB1 IFNA1 CCL17 CCL3L3 IL31RA CCR9 IFNGR2 IL10RB IL5RA BMPR2 IFNA17 BMP2 IL26 BMP7 TPO TGFBRAP1 IL11 IFNK CXCL13 IFNGR1 IL17RD TNFRSF10C BMP10 CXCL6 IL18R1 IL1B BMP15 TNFRSF8 IFNA10 IL1RAPL2 IFNLR1 CCL19 TNFRSF10B IL36R BMPER IL13 TIPE3 CCL15 TNFSF12 TNFRSF25 IFNE IL10 IL12RB1 IL1R2 IL4I1 CX3CL1 EPO IL4R IL12A IL17B TGFB3 BMP8A ILDR1 IL15 CCR4 TNFSF14 IL5 CCRL2 IL15RA IL7R IL17F IL22RA2 IL1A CXCL3 IL17RB IL3RA CXCL17 IFNL1 IL24 IL3 IFNA6 IL17RC

Column: Table_1.xlsx-Sheet1-Unnamed_6
Caption: genes of different immune cells were obtained from previous studies (8) and listed in **Table S1**  Click here for additional data file
Genes (47): TNFRSF9 VTCN1 CD86 TNFRSF14 IDO2 ADORA2A PDCD1LG2 CD28 HAVCR2 TNFRSF18 TMIGD2 LAG3 BTLA CD244 CD200R1 CD276 ICOSLG CD200 KIR3DL1 BTNL2 CD48 TNFRSF4 CD80 TNFSF4 CD70 TNFRSF25 CTLA4 IDO1 TNFSF15 PDCD1 TNFSF14 ICOS CD27 HHLA2 TIGIT LAIR1 CD40LG CD44 VSIR CD274 CD160 LGALS9 NRP1 CD40 TNFRSF8 TNFSF18 TNFSF9

Column: Table_1.xlsx-Sheet1-Unnamed_9
Caption: genes of different immune cells were obtained from previous studies (8) and listed in **Table S1**  Click here for additional data file
Genes (20): HLA-DMA HLA-B HLA-DPB1 HLA-DOB HLA-DMB HLA-E HLA-C HLA-A HLA-DRB5 HLA-G HLA-DQA1 HLA-F HLA-DQB1 HLA-DRA HLA-DQB2 HFE HLA-DRB1 HLA-DPA1 HLA-DQA2 HLA-DOA

Column: Table_1.xlsx-Sheet1-Unnamed_11
Caption: genes of different immune cells were obtained from previous studies (8) and listed in **Table S1**  Click here for additional data file
Genes (15): GNLY CD8B CCL5 STAT1 CXCL9 IL12A PRF1 CXCL10 CXCL13 CD19 IL12B TBX21 IFNG IRF1 GZMB

Column: Table_1.xlsx-Sheet1-Unnamed_12
Caption: genes of different immune cells were obtained from previous studies (8) and listed in **Table S1**  Click here for additional data file
Genes (9): CYBB MMP9 LGMN TM4SF19 CD68 GPNMB FUCA1 CLEC5A HS3ST2

Column: Table_1.xlsx-Sheet1-Unnamed_15
Caption: genes of different immune cells were obtained from previous studies (8) and listed in **Table S1**  Click here for additional data file
Genes (9): SELL NLRP12 TRANK1 PADI4 MEGF9 KDM6B EVI2B MNDA HSD17B11

Column: Table_1.xlsx-Sheet1-Unnamed_17
Caption: genes of different immune cells were obtained from previous studies (8) and listed in **Table S1**  Click here for additional data file
Genes (40): BST2 IL33 PLA2G2A CCND1 ITGA2 NOX1 REL PLA2G2D BLNK OAS2 ICAM1 AIM2 LGMN RETNLB IL1RN PLAUR PPARG TLR2 IFIT3 ANXA1 IFIT2 OAS1 PLAT OAS3 SCARB1 MX1 CXCL10 MMP7 MX2 PTGES HMOX1 CXCL9 CD44 CD276 IFIT1 TNFRSF12A TIRAP CD14 ISG15 IFITM3

Column: Table_1.xlsx-Sheet1-Unnamed_18
Caption: genes of different immune cells were obtained from previous studies (8) and listed in **Table S1**  Click here for additional data file
Genes (10): PTCRA GZMB PLD4 IRF7 PHEX LILRA4 IL3RA CXCR3 IRF8 CLEC4C

Column: Table_1.xlsx-Sheet1-Unnamed_19
Caption: genes of different immune cells were obtained from previous studies (8) and listed in **Table S1**  Click here for additional data file
Genes (10): CD274 TIGIT VSIR LAIR1 LAG3 BTLA HAVCR2 CD244 CTLA4 CD160

Column: Table_1.xlsx-Sheet1-Unnamed_20
Caption: genes of different immune cells were obtained from previous studies (8) and listed in **Table S1**  Click here for additional data file
Genes (13): TNFSF14 ICOS TNFRSF8 CD226 CD27 TNFRSF18 CD40LG TNFRSF25 TNFRSF9 TNFRSF4 SLAMF1 CD2 CD28

Column: Table_1.xlsx-Sheet1-Unnamed_23
Caption: genes of different immune cells were obtained from previous studies (8) and listed in **Table S1**  Click here for additional data file
Genes (8): STAT4 CD38 CSF2 IL12RB2 TBX21 IFNG LTA CTLA4

Column: Table_1.xlsx-Sheet1-Unnamed_24
Caption: genes of different immune cells were obtained from previous studies (8) and listed in **Table S1**  Click here for additional data file
Genes (6): CXCR6 IL26 SMAD2 GATA3 LAIR2 PMCH

Column: Table_1.xlsx-Sheet1-Unnamed_25
Caption: genes of different immune cells were obtained from previous studies (8) and listed in **Table S1**  Click here for additional data file
Genes (119): GZMK CD53 TLR1 STAT4 KLRK1 IL10RA GPR171 PVRIG CD28 TRAT1 LCK NCKAP1L CD3D CFH FYB1 MFNG IL7R PTPRCAP TNFRSF4 IL2RB INPP5D TBC1D10C THEMIS2 TIGIT PIK3CD MS4A1 CCR2 CORO1A ARHGAP25 CCR7 IKZF1 IFFO1 GIMAP6 PTPRC SELL ITK GIMAP5 GPR18 PARVG ICOS PLAC8 CD48 GLYR1 CD6 CFHR1 XCL1 VAMP5 PRKCQ TRAF3IP3 PRKCB ARHGAP15 ARHGAP9 LCP2 CCL5 XCL2 IRF4 SELPLG MAL LAT MS4A6A SLAMF6 CLEC2D NCF4 PAX5 GIMAP7 FCRL5 CD3G CD247 IL16 KLHL6 CST7 RIPOR2 CD2 GIMAP4 SIT1 SASH3 TBX21 P2RY8 CD52 CYBB CD79A ARHGAP30 CD86 SPNS1 CD8A KLRD1 DOK2 DOCK11 CSF2RB NLRC3 CD3E PLEK TARP F5 CD40 LILRB1 STK10 GPSM3 DOCK2 SH2D1A ITM2C SLAMF1 MPEG1 LPXN SIRPG TCL1A MZB1 LAX1 CD27 PAG1 LY9 HCLS1 FCRL3 CD38 ITGA4 ACAP1 IL2RG HCST EVI2B

Column: Table_1.xlsx-Sheet1-Unnamed_26
Caption: genes of different immune cells were obtained from previous studies (8) and listed in **Table S1**  Click here for additional data file
Genes (70): AHCYL1 CHRNA6 IL12RB2 TIGIT HSDL2 SOCS2 ADPRH IL21R NDFIP2 IKZF2 CTSC MAGEH1 ADAT2 RNF145 CHST7 ACSL4 ICOS SLC35F2 GCNT1 LIMA1 NFE2L3 VDR LTA CHST2 CSF1 ENTPD1 IL1R1 ACP5 NPTN FKBP1A LAX1 NETO2 LY75 BCL2L1 ETV7 ZNF282 CSF2RB ZBTB38 CADM1 RRAGB TMT1A SSH1 CD274 TMEM184C IL1R2 ANKRD10 CCR8 SSTR3 BATF LEPROT LAPTM4B KSR1 TNFRSF4 PTPRJ JAK1 THADA NAB1 CTLA4 NFAT5 HS3ST3B1 ERI1 CASP1 LAYN TNFRSF18 TMPRSS6 CD177 TFRC HTATIP2 GRSF1 TRAF3

Column: Table_1.xlsx-Sheet1-Unnamed_27
Caption: genes of different immune cells were obtained from previous studies (8) and listed in **Table S1**  Click here for additional data file
Genes (10): IFIT1 IRF7 MX1 TNFSF10 IFIT3 ISG20 MX2 RSAD2 IFIT2 DDX4
